Source: Rummagene, which extracts columns of genes from supplementary tables. Genes are given as human symbols even where the study used another organism, and not in the table's order.

Genes (18): AMFR, HECTD1, HERC1, ITCH, LTN1, MUL1, OTUB1, PJA1, RNF126, RNF5, TRIM32, UBE2G2, UBE2Q1, UBE3C, UBE4A, UBR3, UCHL1, USP24
Column: pharmaceutics-16-00063.nxml-Table_3-Alternative_Name

Genes (28): AKT2, ATM, BMPR2, CDC7, CDK2, CDK4, CSNK1G3, ERBB2, FYN, GAK, GRK6, LMTK2, LYN, MAP2K3, MTOR, NEK7, PDPK1, PIK3CA, SMG1, SRC, STK17A, STK39, TGFBR1, TNNI3K, TYK2, VRK2, WHR1, YES1
Column: pharmaceutics-16-00063.nxml-Table_4-AlternativeName

Paper: PMC10818623
